Source: Rummagene, which extracts columns of genes from supplementary tables. Genes are given as human symbols even where the study used another organism, and not in the table's order.

Genes (336): MT-ATP8, FCER2, TACC1, SIPA1L1, TAPBP, IER5, SASH3, IFI30, BANK1, ALG13, LSP1, IL4R, PTK2B, WAS, SH3BGRL3, ALOX5, FTH1, RCSD1, UCP2, BMP2K, IL16, BTG1, ARHGAP25, NIBAN3, CD22, ACTB, LY86, BACC1, LAPTM5, ATP6V0D1, JUNB, SSH2, ABRACL, TMEM156, PHF20, P2RY8, FCRLA, PIK3AP1, IFITM1, GNG2, CR2, PTPN6, CD99, SELL, CDKN1A, PDLIM1, CD40, EVL, TOX, BCL11A, ZC3HAV1, CFL1, PRKCB, UBAC2, TPM4, MBP, CDC42, CDKN1B, BCL2A1, GPR183, WIPF1, PPM1K, RGS2, B4GALT1, PDE7A, ACTR3, CXCR5, FXYD5, CTSZ, CMTM6, LIMD2, YPEL5, DDIT4, NR4A2, BIRC3, LPP, ICAM3, TMSB4X, NFE2L2, TENT5C, ARHGAP9, ARHGAP17, FOS, MARCKSL1, PDE4B, MANBA, LY9, STK17B, UBC, TRIM38, GPSM3, SUB1, GPR18, HLA-E, MT-ND3, FERMT3, SIPA1L3, LAPTM4A, PLEK, TCL1A, ARPC2, SH3BP5, DDX5, HVCN1, VIM, ZFP36, EZR, LBH, SLC2A3, RAB11FIP1, KLHL5, RPS27, CXCR4, RAB8B, ARID5B, GADD45B, ZEB2, CD69, STAG3, SP110, HLA-DOB, SNX9, CYBB, SERTAD1, PRNP, UTRN, MACF1, CSRNP1, ZFP36L2, PARP14, STX7, NCF1, ARHGDIB, CYTIP, FAM3C, HLA-DMA, ZNF331, TSTD1, SYNGR2, PPDPF, TUBA1A, TNFRSF13C, PARVG, SAMSN1, RNF19A, RHOH, AMBRA1, CHD2, SEPTIN6, IER2, KLF2, CD55, SMIM14, ANXA6, RANBP2, SNX29, MX1, TSC22D3, TNFRSF14, GGA2, SIAH2, ANKRD44, LYSMD2, ITGB2, ARRDC2, CHMP1B, TMC6, CD72, SNX8, LMO2, LCP1, PTPRC, RPS29, GNG7, PXK, HLA-DRB5, CD37, LYL1, LYN, DGKD, CD24, PIM3, SPI1, MALT1, CNPPD1, CAP1, IL2RG, TGFB1, JAZF1, PHACTR1, SH3BGRL, BORCS5, TNFAIP8, CSK, ARPC1B, RASGRP2, YWHAZ, PNRC1, FCMR, CD74, BCAS2, EMP3, SNX3, CHLSN, ATP6V1G1, MS4A1, ARHGEF1, FOXN3, LAT2, CD52, TAGLN2, SWAP70, SP100, LDLRAD4, MYL12A, DUSP1, JUND, PTPN22, RHOG, GNAI2, BCL2, NEDD9, NR4A1, PRPSAP2, SOCS1, MSN, RESF1, HLA-A, ATP1B3, TSPAN3, HLA-DMB, SYPL1, DMXL1, IRF1, SPIB, KLF6, CAPZB, WDFY4, ITPR1, HLA-DPA1, TMSB10, HLA-DQA1, AFF3, HSH2D, TSPAN33, DBI, HCLS1, INPP5D, TAGAP, TOMM7, REL, TPM3, LRRFIP1, ZFP36L1, LTB, NFKB2, MAP3K8, TRIM22, RILPL2, NRARP, CD19, HLA-F, EVI2B, MYH9, RASGEF1B, EAF2, FCRL1, AREG, CYB561A3, BTG2, VPS37B, SMAP2, CREM, PLEKHA2, STRBP, RBM38, HLA-DOA, CD83, CORO1A, IRF8, ADAM28, PLEKHO1, NGLY1, SNX2, FOSB, HLA-DRB1, CYTH1, DDX3X, NSMCE3, SAT1, SETBP1, VASP, MGAT5, IRF9, CNN2, NIN, HLA-DRA, IDI1, WDR1, MEF2C, CD53, STK17A, KDM4B, DBNL, PIP4K2A, ITGA4, SARAF, JUN, HLA-DQB1, AP1B1, KMO, CHD1, SOCS3, RNASET2, NR4A3, RAC2, RAB4B, KDM6B, SIPA1, ARL6IP5, CIITA, GPX4, FCHSD2, DOCK10, RPS10, TBC1D10C, HLA-DPB1, CD48, DUSP2, CD47, DENND4A, DOCK8, PTPRCAP, GRK6, ACAP1, RIPOR2
Column: BNEO_NEO-2024-000304-mmc1.xlsx-Supplemental_Table_5-Unnamed_25

Genes (559): PPIB, MGAT2, NUCB2, FBP1, GYPC, WARS1, SRPRB, ARFGAP3, SLC38A10, ADTRP, FNDC3A, SRP54, NDEL1, CRELD2, TENT5C, KDELR1, SUB1, H2BC12, HID1, ERO1B, SRGN, BIK, SETDB2, EVA1B, KRTCAP2, PFKFB3, DDIT4, TRADD, TMED4, SSR3, ELL2, N4BP2L2, MAN2B1, DGKI, MXD4, CD74, RASSF6, RHOQ, HLA-C, CHPF, SLC1A4, TMEM117, PNOC, DNAJB9, KCNK6, TEC, LGALS1, SEC11C, NUCB1, HSPA5, COL9A3, CCNC, CD46, ATF4, DNAJC3, TXNDC11, DXO, HSPA1B, YIPF5, CHST2, TPD52, SLAMF7, DNAJC1, EDEM2, SPCS1, ZBTB38, TMEM65, MSI2, AP3D1, ACAD11, ALDH1L2, SPCS3, B2M, DERL1, MTDH, TEX14, SND1, TNFSF8, HYOU1, RYBP, MLEC, CD63, FMNL2, REXO2, AQP3, SMDT1, SPATS2, MEI1, NPC2, ERP44, CD9, IL10RA, TM9SF2, GMPPB, TRAM1, RPL36AL, PDIA2, DNAAF1, PIK3CG, TP53INP1, P2RY8, SRP19, SLC10A7, CHCHD2, ANKRD28, JUN, NME3, BLNK, ISCU, IGFLR1, DERL3, PRCP, UBE2J1, THEMIS2, WDR45, HLA-DMA, CPEB4, TESC, SURF4, ATF6, MGAT1, CCDC18, OS9, STARD13, ARID3A, NARF, TMEM263, SSR2, CYS1, CAMP, SEC24D, NCK1, RPN1, ISG20, CADM1, RNF181, SEL1L, PLPP5, CDK12, TPT1, WWOX, B9D1, GALNT2, CRYBA4, KLK1, SEC61A1, PCDH9, GLS, REX1BD, RPLP0, FAM3C, JSRP1, EIF2AK4, AREG, TRPV3, LRP10, RGS2, BSG, PNRC1, SLC35B1, SLC30A7, WIPI1, DDIT3, EHMT1, SYTL1, MYO1D, MPC1, CCR10, GOLT1B, ATXN1, CSNK1E, ARSG, EXT1, LARP1B, NCKAP5, PDIA3, SPINT2, SQSTM1, CKAP4, RGS1, RGCC, ERO1A, SNX9, SLC38A2, TMED2, LAG3, HSP90B1, APOD, SEC63, VDR, GOSR2, GSTP1, CXCL13, GLCCI1, ZFAT, ATP2A2, AACS, IFI27L2, ANKRD37, SAT2, CIMAP1B, OGT, LTC4S, HSPA13, SSR1, TMEM258, TSC22D3, RRBP1, MRPS24, RPN2, TMEM39A, GABARAP, CLPTM1L, STT3B, GAB1, PRDM2, BTD, SLC44A1, REEP5, CD38, SERP1, COPB1, LARGE1, GLRX, AKR1A1, MOGS, HLA-A, FXYD5, ZDBF2, SLC50A1, SIL1, HYI, TYMP, CDRT4, ZNF331, CNPY2, EDEM1, ORMDL1, PTPN7, FKBP11, SDF2L1, PCED1B, DUSP2, SEC61B, IDE, COG3, KLF13, COPE, VAMP2, SLC33A1, PJA2, CNR1, ATG5, FNDC3B, CFAP54, RBM33, HIP1, NUDT22, SLC7A5, RBM47, TMBIM6, IKBIP, PRDX4, EIF2AK3, ACADVL, SPTY2D1, CREM, RELL1, HLA-B, SEC31A, IBTK, PDIA6, PLD3, TMED10, BST2, ERN1, ACBD3, SYNE2, PAPSS1, ZNF275, HDLBP, SPCS2, TWSG1, UFM1, DTNB, CTBS, INPP4A, IRF4, ZNF804A, CDKN1B, SERPINB9, RUNX2, RNASEK, STK17B, PDXK, RAB6A, MBTPS1, YPEL3, PMM2, CDK2AP2, PDIA4, WWC3, ZFAND2A, MDM2, SELENOM, SEC24A, ICAM2, SCYL1, RAB1A, SPAG4, TMED3, PAIP2B, JCHAIN, SRPRA, CCDC88A, DUSP4, VEGFD, GFPT1, CYBA, SELENOS, VPS36, GOLGA4, DNAJB11, AFF1, PAM, SDF4, XRN1, CYTIP, FAU, YIF1A, RPLP1, CALCOCO1, ALKBH7, SHC1, ITPR2, FTH1, HOMER1, EML6, ARF4, MYDGF, FTSJ1, BTG2, BRD10, ARF1, LPIN1, IER3IP1, NT5DC2, B4GALT3, TRIB1, MBNL2, COPB2, DAP, GOLGA3, EVI2A, TXNDC15, CD79A, LIME1, SARAF, USO1, HSD17B8, ALG5, NEDD4L, P4HB, CCDC186, FKBP14, PRRC1, SSR4, RNF103, POU2AF1, CALU, YIPF2, S100A13, SYVN1, SRM, MAGT1, JMY, ATP8A1, FICD, ATF5, CARMIL1, ST6GALNAC4, HM13, NR4A1, MESD, USP48, SELENOK, GLA, GALK2, LMAN2, AMIGO2, CTHRC1, PRDM1, UBA5, MEF2B, GLG1, EIF1, TMEM59, HAX1, LRRC59, PRKCA, RAPGEF2, DENND6B, TRAM2, TMED5, NEU1, TFG, ELK3, SEC62, MPHOSPH8, UBXN4, SEC23B, BLM, COPZ1, PRDM15, SHMT2, OST4, LRPAP1, EGR1, GORASP2, DAD1, CALR, GOLM2, LGALS3, RGS13, WBP1, ARMCX3, TMED9, MCEE, DDOST, BHLHE41, UBE2H, ARID5B, ARL1, UBALD2, MCL1, RPH3A, XBP1, STT3A, PRDX5, CD27, PRKCSH, VCP, RIC1, HCST, KDELR2, SEC61G, SELENOF, ZNF706, TARS3, PHACTR1, HERPUD1, SRP72, PELI1, FUT8, RABGEF1, TMEM184B, PGM3, ARSA, HDAC9, SEC13, COPA, SAT1, TNFRSF17, RABAC1, DRC9, UBC, IL32, CABLES1, CHST11, IQCJ-SCHIP1, CDK14, NDUFAF3, DSTN, RHBDD1, C12orf57, FAM107B, FTL, LYSMD3, OSTC, ST6GAL1, LMAN1, IQGAP2, ENTPD1, TAX1BP1, GUK1, STX5, ALG2, SLC39A7, CREB3L2, CTSD, AARS1, CUTA, NMRK1, NR4A3, S100A11, ERGIC2, MIA3, PDXDC1, ZNF215, GOLGB1, RPL10, SLC3A2, KCNN3, GADD45A, CBX4, PDE4B, PIM2, GBF1, SLC2A5, MZB1, MST1, LRP5, GMPPA, ERGIC3, TMEM214, LAX1, COPG1, PDIA5, FCRL5, MORF4L2, TMED7, ACOT9, TSLIG1, U2AF1L4, CCPG1, ERLEC1, MAN1A1, NSD3, TM9SF3, ITM2B, VOPP1, NUS1, BET1, RNF149, TVP23C, TXNDC5, H2AC6, SORBS2, SLC17A9, MON2, TTC3, HLA-DRB5, CLIC1, PSAP, CTSA, NAMPT, CLDN14, ESR2, SEL1L3, CANX, TMEM208, NANS, MANF, EEF2, DERL2, KLHL14, PREB, ASTL, CREB3
Column: BNEO_NEO-2024-000304-mmc1.xlsx-Supplemental_Table_6-Unnamed_1

Genes (8): PECAM1, CD69, ENTPD1, MCAM, CD33, SLAMF7, GGT1, CD38
Column: BNEO_NEO-2024-000304-mmc1.xlsx-Supplemental_Table_6-Unnamed_5

Genes (257): CKS2, FBL, RPL7A, NUDC, FEN1, POLR2L, HMGN2, BUB3, TAGLN2, DTYMK, HSPD1, H3C2, NME2, LSM8, CDC20, SSBP1, COX7B, SRP14, UQCRH, CRIP1, HMGB1, JPT1, BANF1, SNRPC, KPNA2, CBX3, CKS1B, ATP5MJ, NDUFAB1, PSMB2, HNRNPD, PSME2, COX5A, DNMT1, RPL8, ELOB, RPS17, PPA1, MCM3, HNRNPAB, TYMS, HNRNPF, UBE2C, PTGES3, CDKN3, RPS24, RPL24, EIF5A, STMN1, RRM2, GINS2, BEX3, TALDO1, MCM7, RBX1, HSPE1, SOD1, SLC25A3, SNRPF, TXNL4A, PSMB1, SUMO2, RPLP2, PFN1, SF3B6, MRPL20, MICOS10, RTRAF, COX8A, RPS27A, UBE2T, DDX39A, RPA3, NUCKS1, SNRPD2, TPI1, HMGB2, MRPL51, NPM1, SIVA1, LDHB, TOMM6, PPP1R14B, EIF4A1, CENPM, SNRPB2, POMP, ATP5MC1, TOP2A, TMEM106C, RPS26, RANBP1, ENO1, MT2A, NASP, CCT8, TRMT112, HMGA1, SNRPD1, PCLAF, UQCRQ, PKM, COXFA4, DEK, H2AZ1, RBM8A, HNRNPA1, VDAC1, PSMA2, LSM6, CHCHD2, PGK1, RPL14, ILF2, DHFR, ANP32A, RPL27, ACTB, SRSF9, IMPDH2, COTL1, ZWINT, EIF2S2, PTTG1, CCT2, NDUFV2, GSTP1, ATP5PO, SET, PA2G4, LSM5, PRDX1, TUFM, MDH2, H4C3, TMA7, SRM, RPS5, RPL35, SERBP1, ERH, ODC1, GNG5, PSMA7, TMPO, PSMB3, RPS6, RPL6, TUBA1C, MACROH2A1, NUCLEOLIN, CCT7, SLBP, MIF, PPIA, HMGN1, NDUFA12, MAD2L1, TXN, GAPDH, HNRNPA3, COX6C, PCNA, YBX1, TUBB4B, NUSAP1, NDUFB8, SLC25A5, ANP32E, STOML2, COX6A1, RPL7, H1-4, SLIRP, ATP5F1D, RPS16, ALYREF, CYC1, SNRPG, SNRPE, ATP5MK, ATP5MF, FABP5, LSM3, NDUFS5, BTF3, NHP2, ATP5MG, PRELID1, HNRNPA2B1, UBL5, PRDX3, ATP5F1B, PRDX2, DUT, TUBA1B, PGAM1, ATP5PF, PHB1, H3C4, RPL36A, PARK7, CHCHD10, PRDX6, PEBP1, CCT6A, NUDT1, SEM1, SRSF2, H2AZ2, CACYBP, CDK4, TOMM5, HINT1, CCNB1, CCT5, SNRPB, UBE2I, SRSF3, CFL1, TUBB, MZT2B, HSP90AA1, NME1, PTMA, PDCD5, TPM2, UQCR10, NDUFB2, LDHA, GRHPR, CCT3, ATP5MC3, CDK1, TK1, CALM2, NACA, H1-5, ANP32B, MZT2A, H1-3, TPX2, C1QBP, GTF3A, RPL22L1, NDUFS6, POLR2E, HSP90AB1, RAN, UBE2S, NAP1L1, PRMT1, PSMA4, TXNDC17, SSB, H3-3A, PAICS
Column: BNEO_NEO-2024-000304-mmc1.xlsx-Supplemental_Table_7-Unnamed_1

Genes (118): FOXO1, TP63, TCF4, USP34, SOS1, ZNF608, ERBIN, CAMK2D, CUL3, DCAF12, RAPGEF1, KLF12, ARL6IP1, LPP, LTB, UBE2G1, KLHL14, USP6NL, MED13L, BACH2, EVA1B, AFF3, EHMT1, RAPGEF5, UTY, PLCG2, TMEM156, LYN, LRCH1, RB1, SYK, CDC42SE2, BCL6, TBC1D5, MEF2A, STIM2, BCL11A, ABR, CCM2, ELF1, HERC2, RUBCNL, ARID1B, ZNF385B, PPP2R5C, KMT2C, ZFHX3, CLMB, TAOK3, SH3TC1, COP1, PLEKHG1, INPP5D, DYRK1A, DTX1, PTPRC, BIRC6, PCDH9, ATOSA, PAN3, AFF2, PAX5, MTMR1, ZNF804A, RPS20, RALGPS2, SEL1L3, RHOH, CENPF, PIEZO2, RUNX1, ARL15, MAST4, TNRC6B, MEIS2, TBL1XR1, ZEB2, MTA3, SETBP1, RCSD1, MME, IKZF3, AUTS2, CD79B, EBF1, ETV6, EXOC4, MT-CO3, EML6, FOXP1, RASSF6, NCOA1, CARD11, DOCK10, BANK1, RPS4Y1, RAD51B, VPS13B, LHFPL2, GGA2, SEC14L1, CBLB, FNBP1, ITPR2, KANK1, RFTN1, ZCCHC7, PRKCB, PHF21A, AICDA, NCOA3, TMEM131L, PRKCE, TCL1A, MT-ND4, BCL7A, PTPRJ, ATM
Column: BNEO_NEO-2024-000304-mmc1.xlsx-Supplemental_Table_7-Unnamed_5

Genes (92): MEF2C, RGS16, CRYM, SORL1, ELL3, MYO1E, NR3C1, KLHL6, SETX, CD37, SIPA1L1, CREM, HLA-DMA, SNED1, MARCKSL1, LPP, HLA-DQB1, HLA-DPB1, CD22, KLHL5, MS4A1, ELMO1, KHDRBS2, BTG2, BMPR1A, ZNF331, JUND, VPREB3, BTG1, NFAT5, TMEM156, HMCES, HLA-DRB1, MCTP2, TRIM38, NR4A3, FCRLA, SERPINA9, LY9, HLA-DQA1, UCP2, LDLRAD4, IRF8, LAPTM5, BCL2A1, ACTB, IFI30, RGS13, LTB, CIITA, SYNGR2, DUSP2, MEF2B, ACTG1, CD2AP, LMO2, FOXN3, AREG, CD53, BACH2, LIMD2, HLA-DMB, ZBTB20, CD83, HLA-DRA, HLA-E, IL4R, ZFP36L1, IRAG2, CD40, CD52, ZNF608, PCED1B, NCF1, GMDS, IL10, DMD, HLA-DRB5, HLA-DPA1, TOX, CD74, PTPRC, EXT1, NR4A2, GRB2, MAPRE2, REL, FCRL5, POLD4, NFKB1, PRPSAP2, ST6GAL1
Column: BNEO_NEO-2024-000304-mmc1.xlsx-Supplemental_Table_7-Unnamed_9

Genes (204): TBC1D5, LARP4B, RAB7A, SIPA1L3, VPS13B, ECE1, CFLAR, UTY, GRK3, TRAF3, DGKG, SGPP2, ZHX2, ATP13A3, TNF, PPM1L, NAMPT, DDX21, TFRC, COMMD10, ETV6, ZEB1, ATRX, ACACA, SCFD2, EIF4G3, RAPGEF1, TCF12, GNG2, HUWE1, MDFIC, STAG1, HTT, NCOA1, BCL2, STK4, ALCAM, ASXL1, RNF121, PDE7A, UVRAG, CUX1, EBI3, RFTN1, PAX5, CAMK4, OTULIN, VAV2, PMAIP1, RABGAP1L, USP15, CDKAL1, VTI1A, ARHGAP24, AFF3, GLS, ERC1, SMC5, TBC1D22A, FAF1, BCL2L1, NFKBID, EML4, GRAMD1B, ANKRD17, MT-ND2, RIPOR2, ARIH1, STAT3, IKZF1, RUNX1, EBF1, ANKRD33B, GCNT2, FNBP1, TNFAIP8, NFKBIZ, DDX10, IRF4, SMYD3, FHIT, NFKB1, STEAP1B, TANK, PUM3, SLC39A11, AKAP13, RBM39, IGF2BP3, SOX5, MYO9A, NCALD, BIRC6, PLEK, NIBAN3, JMJD1C, NAA15, TOX, HNRNPC, TET2, TET3, CAMKMT, USP12, STK3, CENPP, NFAT5, RAD51B, CAMK1D, VOPP1, ARL15, TRPS1, TBL1XR1, REL, BCL2A1, EXOC4, MED13L, KDM2B, SWAP70, DRAM1, MYCBP2, PRDM2, PRKCA, DIAPH2, KMT2C, ZEB2, POLA1, HIVEP3, MICAL3, SLC2A13, FOXP1, ARHGAP17, KIAA1217, EPHB1, CAMK2D, KCNQ5, SLC38A1, TTN, DOCK10, ZCCHC7, CD44, DENND4A, MT-ND3, PUM1, TTC28, ANKRD11, ATP2B1, PTPRJ, BRAF, HIVEP1, MCOLN2, CCSER1, IKZF3, MT-ND5, FUT8, MAML2, ADK, WWOX, ARID4B, MBNL1, ZFAND3, CDK6, FBXW7, TMEM131L, TP63, ZNF407, MT-CYB, CD58, FCRL5, SKAP1, MT-ND4, GMDS, NFATC1, BCAR3, GPM6A, IMMP2L, LYN, DOCK2, MT-CO1, WDR43, SPIDR, RHEX, MT-CO2, MED13, MT-ND1, IL21R, AHR, MRTFA, CMSS1, ANKRD12, MT-ATP6, PITPNC1, SIK3, SIPA1L1, TCF4, PPP1R15A, NFKBIA, ASH1L, CYTH1, DENND1A, MT-CO3, TMEM131, QTMAN, ABTB2, MYO1D
Column: BNEO_NEO-2024-000304-mmc1.xlsx-Supplemental_Table_7-Unnamed_13

Genes (262): EIF1, BHLHE41, CCDC88A, SERP1, FKBP14, NUCB2, SPINT2, DAD1, IRF4, DGKI, SELENOM, UFM1, SEC24A, CHCHD2, CYTIP, ARF4, ITM2B, PAIP2B, CRELD2, STT3A, DENND6B, SSR4, AFF1, PDIA4, DNAJC3, RHBDD1, CFAP54, TMEM59, ZNF804A, SQSTM1, OS9, RPN1, GFPT1, CTSD, IQGAP2, AARS1, NPC2, GOLGA4, SURF4, PRDM1, MLEC, FNDC3B, CALR, USP48, SPATS2, RPLP0, SEC31A, PDXK, GABARAP, WARS1, SSR2, ARFGAP3, RRBP1, UBE2J1, CANX, COPB2, SEC11C, OGT, CTHRC1, SLC10A7, NUDT22, SELENOS, PDIA2, DDOST, LGALS1, RGS2, ERLEC1, PLPP5, PPIB, ATF5, SRPRB, ANKRD37, RPLP1, ALG5, P4HB, TXNDC5, STT3B, MEI1, PRCP, TVP23C, B4GALT3, HLA-C, DDIT3, DNAJB9, RGS13, UBC, ITPR2, NT5DC2, EDEM1, TMEM258, CLPTM1L, HYOU1, THEMIS2, CADM1, USO1, XBP1, B2M, EIF2AK3, CHST2, NR4A1, CPEB4, TRIB1, CNPY2, ERN1, CD46, NANS, HSP90B1, SEC63, TEC, SLC35B1, ST6GAL1, KCNN3, MBTPS1, NCKAP5, SELENOK, HERPUD1, SLAMF7, B9D1, DUSP4, GBF1, TMED5, SEL1L3, COPE, GOLGB1, CALCOCO1, ALDH1L2, SPCS3, SLC17A9, RABAC1, CD27, SEL1L, JSRP1, CD63, MTDH, ATXN1, DERL2, IGFLR1, SARAF, FBP1, CD79A, PDIA3, PIM2, LMAN2, DNAJB11, UBA5, SAT1, CHST11, CCPG1, TMED9, MAGT1, ST6GALNAC4, EVA1B, NUCB1, SEC61A1, LARP1B, PSAP, VCP, HSPA13, HDLBP, CHPF, RPN2, UBXN4, DDIT4, CUTA, RPL10, SUB1, PIK3CG, ANKRD28, SHMT2, APOD, PRDX5, SEC24D, RASSF6, CREB3L2, DNAJC1, PELI1, CALU, ACADVL, PLD3, HM13, TMEM208, JCHAIN, ELL2, FNDC3A, MYDGF, CAMP, TMEM263, SPCS2, SIL1, SEC61G, GLRX, LMAN1, ARMCX3, EIF2AK4, EDEM2, TENT5C, CIMAP1B, SDF2L1, TNFRSF17, HLA-B, GLCCI1, MAN1A1, TMBIM6, REEP5, PRDX4, DERL1, SSR3, KDELR2, UBE2H, SRGN, HLA-A, CDK2AP2, CXCL13, HSPA5, MZB1, PDIA6, C12orf57, AQP3, SSR1, SLC7A5, SEC61B, GORASP2, TMED2, GAB1, EML6, FTL, HCST, SRPRA, OST4, BTG2, PFKFB3, CKAP4, FAM107B, SLC44A1, TPT1, MANF, HOMER1, MBNL2, SND1, FXYD5, LIME1, SPCS1, DNAAF1, ZDBF2, ZNF215, FKBP11, SEC13, RPL36AL, GADD45A, GUK1, TMED10, DERL3, KRTCAP2, RGS1, TXNDC11, GMPPB, OSTC, TXNDC15, LAX1, EEF2, CYBA, TRAM1
Column: BNEO_NEO-2024-000304-mmc1.xlsx-Supplemental_Table_7-Unnamed_17

Genes (218): CELF2, NR4A2, DNAJB1, SMIM14, CD19, JUN, NRARP, CD52, CNPY3, SH3BGRL3, ALG13, SOCS3, ZNF331, IRF1, CR2, SAT1, BANK1, PALM2AKAP2, EVI2B, RASGEF1B, HLA-DRB1, IL2RG, PPDPF, PDE4B, RHOB, CAPG, ACTB, ARHGEF1, CD40, LAPTM4A, CD55, SERTAD1, SLC2A3, TMSB4X, CD22, CD72, HLA-DOB, IL16, PNRC1, ARL4C, LY86, PLPP5, B2M, FCER2, MALT1, HLA-DRB5, LRRFIP1, PTGER4, TBC1D10C, MYH9, CDKN1B, TMSB10, CDC37, CEMIP2, ARL4A, LY9, SELL, C1orf162, FAU, YPEL3, FTH1, CD74, CD53, IL4R, CLEC2B, TNFRSF14, CCR6, GPSM3, LAPTM5, ITGB2, SASH3, HSPA1B, TUBA1A, VIM, YWHAZ, IFITM1, CREM, ZFP36, SIPA1, ACP5, RNASET2, JUNB, TGFB1, CD48, FOS, CHD1, BTG1, HLA-E, LSP1, CSRNP1, CHMP1B, ARL6IP5, TAGAP, CNN2, TAMALIN, EEF1D, ICAM3, MT-ND4L, LTB, NR4A1, TSC22D3, PRNP, RANBP2, FXYD5, NCF1, CD69, HLA-DPA1, DUSP1, COL19A1, RPL30, ACAP1, HLA-DQA1, AP1B1, GPR18, CD47, UTRN, HLA-F, RAC2, FCRL1, CYTIP, FCMR, HSPA1A, RPL32, UBC, HLA-A, HLA-DMB, CXCR5, ITM2B, CD24, RNASEK, FOSB, EIF1, NSMCE3, IER2, ATP6V0C, KLF2, ZFP36L1, ARHGAP9, DUSP2, ZFP36L2, SP110, HLA-B, PARVG, ADGRE5, MYL12A, ITGA4, RPS21, HLA-DQB1, VPS37B, MS4A1, KDM6B, HLA-C, MYADM, PLAC8, NOP53, GADD45B, SNX9, CHPT1, SELENOK, IRF2BP2, IFNGR1, AMBRA1, CD99, SAMSN1, TGIF1, TENT5C, CD79A, ARRDC2, EVL, PMEPA1, AREG, CD37, EMP3, HVCN1, CD83, CCR7, LBH, MT-ATP8, ANXA6, SNX2, YPEL5, TSPAN3, RPL34, TXNIP, MAP3K8, EZR, HLA-DMA, GPX4, PTPN6, H3-3B, IFITM3, CORO1A, TRIM22, GPR183, CDKN1A, IDI1, JUND, LAT2, PARP14, RBM38, LY6E, GNG7, DDIT4, ADAM28, SARAF, CYBA, IFITM2, HLA-DRA, IFI30, HLA-DPB1, CXCR4, CSK, RASGRP2, SNX3, GNG2, SYNGR2, RPS27, KLF6
Column: BNEO_NEO-2024-000304-mmc1.xlsx-Supplemental_Table_7-Unnamed_21

Genes (98): KCNN3, UBE2J1, CREB3L2, EIF1, RPL36AL, RPL10, APOD, CHCHD2, PRCP, SLC10A7, EVA1B, CXCL13, DNAAF1, TEC, PIK3CG, CD27, GAB1, EEF2, RGS2, HLA-B, UBE2H, RPLP1, FXYD5, ANKRD28, DDIT3, ATF5, FKBP14, PLD3, ZDBF2, STT3B, OST4, LGALS1, CAMP, B9D1, HOMER1, SPATS2, GFPT1, UBC, CALCOCO1, FNDC3B, RHBDD1, IQGAP2, ZNF215, DGKI, CYBA, CD79A, USP48, AFF1, SHMT2, NT5DC2, PAIP2B, NCKAP5, SPINT2, DDIT4, NUCB1, WARS1, HYOU1, OS9, CADM1, MBTPS1, TMEM263, MAN1A1, SLC7A5, AARS1, FAM107B, PELI1, JSRP1, ATXN1, FBP1, CFAP54, CYTIP, FNDC3A, CTHRC1, OGT, LAX1, EIF2AK3, PFKFB3, ALDH1L2, CPEB4, TPT1, SEL1L3, GBF1, EML6, DUSP4, STT3A, AQP3, GABARAP, SLAMF7, PDIA2, RPLP0, EIF2AK4, MBNL2, TVP23C, ERN1, ZNF804A, TENT5C, ANKRD37, NR4A1
Column: BNEO_NEO-2024-000304-mmc1.xlsx-Supplemental_Table_8-Unnamed_1

Genes (164): PRDX5, SPCS3, SLC44A1, PDIA3, MLEC, SELENOM, SERP1, SND1, RRBP1, CD46, MEI1, MTDH, TRAM1, JCHAIN, COPE, SEC61B, UBA5, IGFLR1, FTL, SEC11C, LMAN2, TXNDC5, MYDGF, SELENOS, CUTA, HDLBP, SSR1, GORASP2, SRPRA, SELENOK, PDIA6, TMED5, SQSTM1, RABAC1, CDK2AP2, ITPR2, CHPF, ERLEC1, TNFRSF17, ITM2B, ARF4, RPN1, DNAJB11, RGS1, PPIB, TMED2, ST6GALNAC4, SUB1, HSP90B1, SEC13, SEC24A, DERL1, SAT1, SSR2, CKAP4, HSPA13, NPC2, GUK1, XBP1, CHST11, CANX, TMEM59, HLA-A, DNAJC1, TXNDC15, BHLHE41, RGS13, SDF2L1, DERL3, PDIA4, KDELR2, ARFGAP3, GOLGB1, ACADVL, SLC35B1, CLPTM1L, MANF, RASSF6, VCP, CCDC88A, CALU, REEP5, SEC63, DDOST, UBXN4, THEMIS2, C12orf57, BTG2, CNPY2, COPB2, SEC31A, TRIB1, PLPP5, HERPUD1, SSR4, GADD45A, SEC24D, LARP1B, EDEM2, GLCCI1, DNAJC3, EDEM1, GMPPB, IRF4, PDXK, CHST2, CTSD, B4GALT3, HLA-C, TMEM258, SURF4, SARAF, LMAN1, SSR3, B2M, DAD1, OSTC, TXNDC11, SPCS1, SPCS2, CD63, NUDT22, CIMAP1B, SEL1L, TMEM208, GLRX, HCST, HSPA5, DNAJB9, SRGN, CALR, KRTCAP2, LIME1, CCPG1, PRDX4, TMED9, SRPRB, SEC61G, UFM1, P4HB, USO1, DERL2, NUCB2, CRELD2, ARMCX3, GOLGA4, FKBP11, RPN2, PSAP, DENND6B, SEC61A1, HM13, TMED10, SLC17A9, ST6GAL1, SIL1, TMBIM6, MAGT1, NANS, PIM2, ALG5, PRDM1, ELL2, MZB1
Column: BNEO_NEO-2024-000304-mmc1.xlsx-Supplemental_Table_8-Unnamed_2

Genes (316): S100A11, SLC39A7, REXO2, ANAPC5, SELENOF, BLNK, PSMA5, VOPP1, SH3GLB1, TMEM230, SRP19, RBBP6, MRPS12, RPS6KB2, BET1L, FDX1, NDUFAF3, CHD2, NT5C3A, PTPN1, TECR, POU2AF1, DHRS9, DRAP1, SRM, RAB1A, VSIR, YPEL3, FAM177A1, C19orf53, DSTN, WDR33, CRIP1, ADI1, LRPAP1, EIF5B, SCAND1, IDH2, REPIN1, TRIM27, SYNGR1, TXN, PDK1, BSG, ANAPC11, SRA1, PTGES3, EVI2A, SRP54, PSMD8, C18orf32, CD9, TMEM160, FKBP2, MRPS24, NIPA2, MT1X, S100A4, H2AC6, SMAP1, TMEM184B, AKR1A1, MOGS, TP53INP1, MRPL3, PTPN7, MRPS14, PPP1R2, IL10RA, MESD, IRF1, H1-2, ISCU, GET3, MCL1, ACSS1, LRRC59, TMEM147, EDF1, MPHOSPH8, BIK, MPG, AKAP9, NDUFB11, MRPL55, SEC23B, VPS36, MCEE, PCED1B, BCAP31, RPS27L, ANXA7, IFNAR2, ANTKMT, ZBED2, TMEM179B, SVIP, CTBS, SF3B5, PRDX1, MPC1, IRF7, KLF13, CD44, ILF2, PSMA1, CCM2, ANXA6, NBDY, NDUFAB1, EMC9, TCEAL8, CYCS, GRN, DUSP22, NOP10, ZNF22, DNPH1, S100A6, FAM89B, ARF1, IFI6, ADAM28, PRDX2, PIGT, FIS1, PLP2, SAT2, NDUFA11, VKORC1, FASTK, BST2, GALNT1, NME1, FCRL5, UFC1, GEMIN7, PHACTR1, TMEM154, NDUFB7, NDUFS5, ELOC, ATP6V0E1, ABRACL, KDELR1, BET1, PSMC3, ERGIC3, LY6E, ALG3, JTB, TYMP, SLC38A10, CCDC167, COMMD3, PSME2, RNH1, CREB3, TRAPPC3, GPX7, GNG5, FAM174C, ATP6V0C, ZFP36L2, VPS51, CLPTM1, GSTP1, MGAT1, ARL1, CIRSR, FRZB, CD38, TFG, SEC14L1, DNAJC4, CREM, GUSB, HNRNPR, PGM3, TMEM167A, MAN2B1, HSD17B8, SDHA, MRPL36, ZBP1, PAPSS1, RNF181, SPTSSA, MRPS31, MRPL33, WBP1, ERH, HAX1, AUP1, SAR1B, TCF25, RNF7, COX8A, ADA2, SYTL1, ZNF706, KCNK6, MORF4L2, CCNC, SBDS, ANXA5, DPM3, RHEB, ATF6, ALKBH7, GPR137B, EMP3, NDUFB6, INSIG2, UQCRQ, ENTPD1, TCF4, ATP6V0B, S1PR4, SRP68, LY96, BAG1, WDR45, TIMCC, GNL3, CHST12, PNOC, MGAT2, FUT8, FDPS, FAM3C, SAMD9L, NDUFA7, COX7B, DESI1, CFLAR, AURKAIP1, MRPL40, YIF1A, ATP6AP2, CTDNEP1, RTN3, ATP5MC1, TMCO1, UBALD2, PREB, LMO4, NDFIP1, EIF5, STX5, NUS1, CDKN1B, PSMA3, TM9SF3, ARID3A, YIPF5, NDUFA6, TCIRG1, CISD2, GHITM, COPZ1, NSRP1, NDUFA3, VIM, PDIA5, PABPC4, KRT10, PAGR1, COX7A2, TMEM219, NEU1, PSME1, EMC7, CMPK1, RNASEH2C, IFI27L2, CSF2RB, GPR183, BTN3A2, GMPPA, SNRPN, ERGIC2, ATP6V1F, ZFAT, LITAF, IFITM1, UAP1, SDF4, IFNAR1, ATP5IF1, SLC33A1, TIMM17A, SLC25A4, LAPTM4A, MCUR1, TSLIG1, ERP29, SHOC2, SEC22B, ZBTB38, NDUFB4, AZIN1, TXNL4A, SCAMP2, JUNB, PDCD5, COPG1, PGRMC2, SAMSN1, TMED4, IER3IP1, JUN, ANXA2, TRAPPC4, NDUFC2, TM9SF1
Column: BNEO_NEO-2024-000304-mmc1.xlsx-Supplemental_Table_8-Unnamed_3

Genes (16): ATM, BTK, TXNIP, SPEN, SLC16A1, CD19, IRF8, IL10, CD79A, FBXO11, FAS, PIK3CG, SYK, REL, TCL1A, BIRC3
Column: BNEO_NEO-2024-000304-mmc2.pdf-9-CREBBP

Paper: PMC12082138 (part 3 of 3)
